Gene lists read by software from the paper's tables and supplementary files (Rummagene). Names were converted to human gene symbols, whatever the organism studied; row order is not kept.

Genes (10): BTBD19 CD38 DIO2 DTWD1 FBN1 GLIPR1 OSMR PON3 RAB26 TMEM106B
Column: pgen.1011017.s016.xlsx-Fig_5-5C_left; pgen.1011017.s016.xlsx-Fig_5-5C_right; pgen.1011017.s013.xlsx-Spearman_r-Gene
Caption: Numerical data for rebuilding figures.(XLSX)  Click here for additional data file

Genes (1527): AARS2 AASDH ABCB10 ABCC2 ABHD14A-ACY1 ABHD15 ABHD17B ABHD18 ABHD4 ABLIM2 ABRAXAS2 ACACA ACAD11 ACAP3 ACBD4 ACER2 ACOT11 ACOT13 ACP2 ACSL1 ACTL6A ACTR6 ACY1 ADAM10 ADAM11 ADAMTS12 ADAT2 ADAT3 ADCY9 ADGRE2 ADGRG6 ADPGK ADPRM ADRB1 AFF4 AGAP5 AGBL2 AGL AHNAK2 AKAP1 AKAP13 AKAP6 AKTIP ALG13 ALG2 ALG5 ALKBH6 ALPK2 ALS2 AMFR AMIGO1 AMT ANG ANGEL2 ANK2 ANKHD1-EIF4EBP3 ANKMY2 ANKS6 ANXA10 AOC3 AOX1 AP1G1 AP4S1 AP5Z1 APC2 APOBEC3F APOLD1 APOO ARAP3 AREL1 ARF4 ARFGAP2 ARHGAP18 ARHGAP21 ARHGEF11 ARHGEF19 ARHGEF37 ARL15 ARL8B ARMC2 ARMC8 ARMH1 ARNT ARSG AS3MT ASAH1 ASAH2B ASB6 ASPM ATF2 ATF6 ATL1 ATP11A ATP11B ATP1A1 ATP23 ATP2C1 ATP5ME ATP5MF-PTCD1 ATP5MG ATP5MK ATP5PD ATP5PF ATP6AP2 ATP6V1A ATP6V1G1 ATP9B ATPSCKMT AVIL AZI2 B3GALT5 B3GNT5 B3GNT9 B4GALT6 BACH1 BAG1 BAG5 BAMBI BAP1 BARD1 BAZ1A BAZ2A BBIP1 BBS1 BBS12 BBS4 BBX BCAS3 BCAT1 BCDIN3D BCL2L15 BCOR BDH2 BICD1 BICDL1 BKGD BLOC1S2 BMP2 BMPER BMPR1A BOC BORCS7 BRCC3 BROX BTBD19 BTBD6 BTBD8 BTN2A1 BZW2 C12orf60 C16orf95 C19orf25 C19orf73 C3orf62 C5orf15 C6orf89 CAB39L CACHD1 CALD1 CAMK2G CAPN7 CAPS2 CARD14 CARMIL3 CASP8AP2 CAST CATSPER2 CBLL1 CBS CC2D1B CCDC107 CCDC174 CCDC191 CCDC22 CCDC32 CCDC59 CCDC69 CCDC7 CCDC74A CCDC97 CCNG2 CCNI CCNL1 CCNO CD109 CD164 CD226 CD2AP CD302 CD38 CD47 CDC14B CDC16 CDC42SE1 CDK20 CDK5RAP1 CDK5RAP3 CEBPA CEBPZ CENATAC CENPC CENPQ CEP135 CEP15 CEP295 CEP85 CERS2 CES3 CFAP410 CFAP46 CFI CGGBP1 CHAC2 CHCHD7 CHD6 CHD8 CHD9 CHEK2 CHFR CHGB CHIC1 CHM CHMP5 CHURC1 CILK1 CINP CIPC CIRBP CITED2 CLBA1 CLIC4 CLN3 CLSTN1 CLTCL1 CLYBL CNIH1 CNN3 CNRIP1 CNST CNTROB COA3 COCH COG5 COL16A1 COLGALT1 COLQ COMMD3 COQ3 CORO6 COX11 COX15 COX16 COX6C COX7A2 COX7C COXFA4 COXFA4L3 CPAP CPE CPNE8 CPOX CPSF3 CPSF6 CPT1A CPT1B CPT2 CRACR2B CRADD CRAMP1 CREBZF CREG1 CRYGS CSAD CSKMT CSNK1A1 CSTF3 CTBS CTDSPL CTNNBIP1 CTNND1 CTNS CTSH CTSS CUTC CWC25 CXCL8 CYP20A1 CYP51A1 DAB2IP DAPK2 DCLK2 DCUN1D4 DDHD1 DDX31 DDX5 DDX60 DDX60L DECR1 DEMA1 DENND4A DENND4B DENND5A DENND5B DEPDC5 DERL1 DERL2 DESI1 DGCR6L DGKA DGKE DGKG DHCR24 DHRS13 DHRS3 DHX36 DHX57 DIO2 DIPK2A DIRAS3 DISP1 DLG5 DLGAP4 DMAC1 DMAP1 DMXL1 DNAH1 DNAH7 DNAJB5 DNAJC14 DNAJC25 DNAJC27 DNTTIP2 DOC2A DOCK11 DOCK3 DOP1A DRAM2 DRG2 DROSHA DSC3 DST DTWD1 DTWD2 DTX3 DUSP10 DUSP6 DYNC1LI2 DYNC2H1 DYNC2I1 DYRK3 DZIP1 DZIP3 EAPP EBI3 ECHDC1 ECHDC3 ECPAS EDC3 EDEM1 EEF2K EFCAB7 EFEMP2 EFHC1 EFNA1 EGFL8 EHF EID2B EIF1AY EIF4EBP2 ELAC1 ELF2 ELL2 ELMO3 ELMOD3 ELOVL5 ELP6 EMSY EN2 ENC1 ENOX1 ENTPD5 ENTPD7 ENTPD8 ENTREP2 EOGT EP300 EPB41L4B EPC1 EPHA5 EPHB3 EPHX2 ERBIN ERP44 ERV3-1 ESPL1 ESRRA ESS2 ESYT1 ETS2 EXOSC9 EXT2 EZH1 FAM110A FAM110B FAM120A FAM120B FAM120C FAM13A FAM13B FAM156B FAM161B FAM162A FAM168A FAM171B FAM174A FAM174B FAM185A FAM204A FAM222A FAM228B FAM229B FAM241A FAM50A FAM91A1 FAN1 FAS FASTK FASTKD1 FBF1 FBLN1 FBLN2 FBN1 FBXL15 FBXL4 FBXO10 FBXO11 FBXO42 FBXW10 FBXW7 FBXW8 FCHSD2 FDXACB1 FERMT2 FGF11 FHIP1B FHIP2B FICD FIGNL1 FIRRM FKBP10 FKBP14 FKBP15 FKRP FKTN FLNC FLRT1 FLVCR2 FMR1 FNIP2 FOXE1 FOXJ3 FOXN2 FOXO6 FOXRED1 FRYL FTSJ3 FUT8 FZD5 FZD6 GAA GABARAPL1 GABPA GABRA5 GABRQ GALNS GALNT1 GASK1B GATA4 GATC GATM GBE1 GBP1 GBP2 GCNA GCNT1 GCOM1 GDAP1 GET1 GFM2 GGA1 GGA3 GIN1 GIPR GK5 GLB1 GLCE GLIPR1 GLMN GLRB GMCL1 GMFB GMIP GNG11 GOLGA2 GOLGA8H GOLPH3L GON4L GP1BA GPALPP1 GPAT4 GPHRA GPM6B GPR135 GPR137 GPR153 GPR155 GPR3 GPR63 GPR75 GPRIN2 GPX8 GRAMD2B GRIN3B GRIP1 GRIP2 GRPEL2 GSTK1 GSTM2 GTF2H2 GTF2H2C GTF2H3 GTF2IRD2B GTSE1 GUCA1B GUSB GXYLT1 GZF1 H2BC12 H2BC15 H2BC18 HACD1 HACL1 HAGHL HARS2 HAUS3 HCFC2 HDX HECW2 HELZ HERC2 HEXB HGS HHEX HIGD2A HINFP HIP1R HIPK3 HIVEP1 HIVEP2 HLA-DMA HMBOX1 HNRNPH1 HOMER3 HOXA2 HOXB13 HOXB2 HOXC4 HOXC6 HS2ST1 HSBP1L1 HSD17B1 HSD17B11 HSDL2 HSF4 HTATIP2 HTATSF1 HUS1 HUWE1 ICOSLG IDE IDH3G IDNK IFI6 IFIT5 IFITM2 IFNAR2 IFNE IFNGR1 IFNLR1 IFT172 IFT25 IFT27 IFT38 IFT43 IFT80 IGF2BP3 IGF2R IGFBPL1 IGHMBP2 IGSF1 IKBKG IKZF2 IL13RA1 IL15RA IL1R1 IL6ST IMPACT INHA INO80C INPP4B INTS12 INTS15 INTS3 INTS6 INTS7 IPO9 IQCB1 IQCC IQCH IQGAP2 IRAK4 IREB2 ISG20 ITGAV ITGB1 ITGB2 ITPKC JAKMIP3 JAZF1 JCAD JMJD4 JOSD1 KANK2 KANTR KAT14 KAT6A KBTBD6 KCNK6 KCNMB3 KCTD1 KDELR2 KDM2A KDM2B KDM4C KDM5D KDM8 KIAA0513 KIAA1614 KIDINS220 KIF13A KIFAP3 KIRREL2 KIZ KLF11 KLF13 KLF4 KLHDC1 KLHDC2 KLHL15 KLHL17 KLHL22 KMT2A KPNA5 KRABD3 KRABD4 KRI1 KRR1 KRT83 L3MBTL1 L3MBTL3 LAMA3 LAMB1 LAMC1 LARP6 LBR LDAF1 LDAH LDLRAD2 LEAP2 LGALS4 LIAS LIFR LIG4 LIN28B LIPA LMBR1 LMBRD1 LMBRD2 LMNTD2 LOC102724023 LOXL4 LPAR1 LPCAT3 LRIG3 LRRC32 LRRC39 LRRC75A LSAMP LSM6 LTB4R LTB4R2 LYRM1 LYRM2 LYSMD1 LYSMD3 LZTR1 M6PR MAD2L1BP MAGI1 MAGIX MAGT1 MAMDC4 MAN1C1 MAN2C1 MANBA MAP1LC3B MAP2 MAP3K12 MAP3K13 MAP4K5 MAP7D2 MAPK11 MAPK1IP1L MAPK7 MAPRE3 MARK3 MATCAP1 MATN2 MBD4 MBD6 MBIP MBLAC1 MCAM MCOLN1 MCOLN3 MED12 MED13 MED24 MED27 MEIS2 MERTK METTL14 METTL27 METTL3 MFAP3 MFN2 MFSD2A MGST1 MGST2 MGST3 MICALL2 MICU1 MICU3 MID2 MIER2 MIGA2 MILR1 MINAR1 MINDY4 MIOS MIS12 MLH1 MLXIPL MMEL1 MPDZ MRAS MRPL22 MRPL32 MRPL34 MRPL43 MRPL48 MRPS6 MRPS7 MRTFA MSRB2 MST1 MSX2 MT-ATP8 MT-ND3 MT-ND4L MTDH MTG1 MTR MTSS1 MTURN MUC13 MUS81 MXI1 MXRA8 MYSM1 N4BP2 N4BP2L2 NAA16 NAA40 NAIP NAP1L5 NAPG NAV1 NAXD NBPF1 NBPF9 NBR1 NCALD NCAPG2 NCK1 NCKAP5 NDC80 NDUFA10 NDUFA12 NDUFB1 NDUFB4 NDUFB5 NDUFS3 NDUFV3 NECTIN3 NEDD8 NEFL NEIL3 NEK1 NEK7 NES NEURL4 NFATC1 NFE2L1 NFIL3 NFKBID NFU1 NFYC NHLRC1 NHSL2 NICN1 NID1 NIN NIPAL2 NIPSNAP3A NIT1 NLRX1 NNT NOD1 NOL9 NOMO2 NOTCH2 NOXA1 NPAT NPEPPS NPHP1 NPIPA7 NPIPB3 NPTN NQO2 NR2C2 NRAS NRBF2 NRDC NRIP1 NSD1 NSRP1 NSUN6 NTN1 NTPCR NUAK1 NUAK2 NUB1 NUDT17 NUDT22 NUDT7 NUDT8 NUP42 NUP54 NUTM2B OASL OCEL1 ODAD1 ODAD4 ODR4 OFD1 OMA1 ORAI3 ORC3 ORMDL1 OSBPL1A OSCP1 OSMR OSTF1 OTUD4 OTULINL OXCT1 PAIP2B PAM PAQR8 PARK7 PARP14 PARP6 PBRM1 PCBP4 PCDHA3 PCDHGB5 PCED1A PCGF2 PCLAF PCMTD2 PCNP PCNT PCNX1 PCNX2 PCNX4 PCOLCE2 PCSK1 PCYOX1 PDCD7 PDE4B PDE7B PDPK1 PDRG1 PEX12 PEX13 PEX16 PFKFB4 PGAP1 PHC1 PHF1 PHF14 PHF20L1 PHF6 PHKG2 PHLDB2 PHRF1 PHTF2 PI15 PIANP PIAS1 PIAS3 PID1 PIEZO1 PIGN PIGQ PIK3C2B PIK3IP1 PIK3R4 PIP4P2 PIP5KL1 PITPNM3 PKN3 PLAGL1 PLBD1 PLCD4 PLCE1 PLEKHA4 PLEKHG2 PLEKHG4 PLEKHG6 PLOD1 PLOD3 PMP22 PNPLA3 PNPO PODNL1 POFUT3 POGLUT2 POGLUT3 POLR2G POLR2K POLR3D POMT1 PON3 POPDC3 PPFIBP1 PPFIBP2 PPIH PPIL3 PPM1A PPM1F PPM1N PPP1R21 PPP1R3G PPP3CB PPP6C PPP6R2 PPWD1 PRDM15 PRDM4 PRELID2 PRKAA1 PRKAR1A PRKAR2A PRMT7 PRPF3 PRR11 PRR19 PRR5L PRRC2C PRSS53 PSD3 PSEN1 PSMB2 PSMB8 PSMC2 PSPN PTCH2 PTGR2 PTPN13 PUM1 PUS3 PWWP3A PYGO1 QTGAL QTRT2 R3HCC1L RAB14 RAB18 RAB26 RAB32 RAB36 RAB39A RAB4A RAB5A RABEPK RABGAP1L RABGGTB RABL2A RABL2B RABL3 RAD51AP1 RALA RANBP9 RANGRF RAP2C RARG RARRES1 RASA4 RB1CC1 RBBP6 RBM12 RBM18 RBM28 RBM39 RBM5 RBM6 RBMS3 RBMXL1 RBSN RCAN1 RCBTB1 RCN1 RCN3 RCOR3 RDX REC8 RECQL5 REEP3 RETSAT REXO2 RFESD RFX5 RGPD8 RHPN1 RIBC2 RICTOR RIMBP3B RIMKLA RIMS4 RIOK3 RIPK4 RIT1 RLIM RNASE4 RNASEK RNF103 RNF14 RNF150 RNF19A RNFT1 RP2 RPL34 RPL35A RPN1 RPP30 RPRD2 RPS13 RRAGB RREB1 RSKR RSRC1 RTCA RUSC1 RWDD2A S100P S100PBP S1PR2 SALL1 SALL2 SAR1A SAR1B SATB2 SAXO4 SAXO6 SCAF4 SCAF8 SCAMP3 SCAND3 SCNN1A SCRN3 SCYL2 SDHAF3 SDHC SDSL SEC22A SEC22C SEC61A1 SEC62 SEC63 SECISBP2 SEMA3C SEMA6C SENP7 SERGEF SERPINB6 SERPINB8 SESN2 SFRP5 SFT2D3 SFXN2 SFXN5 SGCB SGSH SH3BGRL SH3BGRL2 SHH SHLD1 SHMT1 SIAE SIMC1 SLAIN2 SLC10A4 SLC11A2 SLC12A5 SLC16A13 SLC16A7 SLC1A1 SLC20A2 SLC25A17 SLC25A20 SLC25A27 SLC25A36 SLC29A3 SLC2A11 SLC30A4 SLC30A5 SLC31A1 SLC35A3 SLC35A5 SLC35B1 SLC35B2 SLC35B4 SLC35F2 SLC37A3 SLC38A1 SLC39A8 SLC44A1 SLC44A2 SLC44A3 SLC46A1 SLC49A4 SLC4A11 SLC4A5 SLC50A1 SLC60A2 SLC71A2 SLC9A6 SLC9A8 SLCO3A1 SLK SMARCD3 SMC4 SMG5 SMIM11 SMIM20 SMIM7 SMPDL3A SMYD2 SNAI1 SNAPC1 SNRNP35 SNRNP48 SNUPN SNX18 SNX25 SOCS6 SOX15 SOX18 SP1 SP140L SP3 SP4 SPACA9 SPAG1 SPARC SPART SPAST SPC25 SPIN1 SPPL2A SPPL2B SPRN SPSB2 SPTAN1 SPTY2D1 SREBF1 SREK1 SREK1IP1 SRGAP3 SRPK1 SRRM1 SRSF10 SS18 SSH3 SSX2IP ST3GAL5 ST7 STAG2 STAT2 STAT3 STIM1 STIMATE STK33 STRA6 STT3A STX12 STX16 STX2 SUCLG1 SUCO SUDS3 SUGT1 SUMF2 SUN1 SUPT4H1 SUPV3L1 SUSD6 SUZ12 SWT1 SYNJ1 SYP SYPL1 SYT15 SYTL2 TAF13 TAF5L TAF6L TAF8 TAOK1 TAPT1 TARBP2 TATDN3 TBC1D2 TBC1D3L TBC1D5 TBC1D7 TBP TBX3 TCEAL1 TCEANC2 TCF25 TCF4 TCTN1 TDRD7 TEAD3 TELO2 TEP1 TESK1 TET1 TFIP11 THBS1 THEMIS2 THOC1 TIA1 TIMM23 TIPRL TJP2 TLN1 TM9SF1 TMC6 TMED5 TMEM106B TMEM126A TMEM126B TMEM128 TMEM129 TMEM139 TMEM145 TMEM150C TMEM161A TMEM165 TMEM167B TMEM168 TMEM177 TMEM18 TMEM181 TMEM220 TMEM243 TMEM248 TMEM254 TMEM43 TMEM50A TMEM53 TMEM60 TMEM62 TMEM63A TMEM87A TMEM91 TMOD2 TMPO TMTC3 TMTC4 TMX2 TNS3 TOMM22 TOR1A TOR1AIP2 TP53BP1 TPCN2 TRABD TRAF4 TRAF5 TRAIP TRAK2 TRAM2 TRANK1 TRAPPC10 TRAPPC11 TRAPPC2B TRAPPC8 TRDMT1 TRIM34 TRIM39 TRIM59 TRIM66 TRIP11 TRIT1 TRMT1 TRMT2A TSC1 TSEN2 TSLIG3C TSTD2 TSTD3P TTBK2 TTC17 TTC19 TTC21A TTC31 TTC32 TTC38 TTC39A TTLL4 TTLL5 TTN TWIST1 TXNDC11 TXNDC16 TXNDC9 TYW1B UBA1 UBE2B UBE3D UBE4A UBL7 UBOX5 UBTD2 UCK1 UCKL1 UEVLD UGGT2 UGT8 UMAD1 UMPS UPF1 UPF3A UQCC5 USE1 USP20 USP27X USP3 USP36 USP40 USP48 USP54 UST UTRN UTS2 UTY UVSSA VANGL2 VASN VAV3 VBP1 VEGFC VGLL4 VIPAS39 VIRMA VMAC VPS16 VPS36 VPS41 VSIG10 VTA1 WDFY2 WDR17 WDR20 WDR24 WDR26 WDR27 WDR45B WDR47 WDR55 WDR81 WHAMM WIZ WWOX XPNPEP1 XRN1 XRN2 XXYLT1 YEATS4 YIPF1 YIPF3 YME1L1 ZBTB18 ZBTB20 ZBTB22 ZBTB3 ZC3H12A ZC3H3 ZC3H7A ZC4H2 ZDHHC17 ZFAND3 ZFAND4 ZFAND5 ZFHX2 ZFP28 ZFP3 ZFP82 ZFPL1 ZFX ZFYVE27 ZFYVE9 ZHX1 ZIC5 ZMPSTE24 ZMYM5 ZNF114 ZNF117 ZNF14 ZNF155 ZNF180 ZNF2 ZNF215 ZNF217 ZNF226 ZNF230 ZNF24 ZNF277 ZNF280D ZNF283 ZNF286A ZNF292 ZNF300 ZNF304 ZNF32 ZNF324 ZNF324B ZNF326 ZNF35 ZNF354C ZNF383 ZNF384 ZNF396 ZNF407 ZNF418 ZNF420 ZNF430 ZNF432 ZNF460 ZNF462 ZNF473 ZNF483 ZNF490 ZNF529 ZNF548 ZNF550 ZNF552 ZNF559 ZNF573 ZNF576 ZNF583 ZNF586 ZNF614 ZNF616 ZNF619 ZNF622 ZNF638 ZNF652 ZNF653 ZNF658 ZNF75A ZNF75D ZNF761 ZNF764 ZNF783 ZNF784 ZNF791 ZNF792 ZNF800 ZNF81 ZNF827 ZNF891 ZNG1A ZNG1B ZNHIT2 ZNHIT6 ZRANB2 ZSCAN18 ZSCAN21 ZWINT ZXDB ZYG11A
Column: pgen.1011017.s013.xlsx-SD_WT_SA_V-hgnc_symbol
Caption: (q values of the Spearman r < 0.05) in TCGA-LUAD dataset (Fig 5C and **S4 Table**)  Gene list with expression order of SD > WT > SA ≈ V and their correlation with PLK1 in TCGA-LUAD.(XLSX)  Click here for additional data file

Paper: PMC10662729
